Paper: PMC10025971 (part 10 of 16)
Source: Rummagene, which extracts columns of genes from supplementary tables. Genes are given as human symbols even where the study used another organism, and not in the table's order.

Column: mmc16.xlsx-BLCA-Var2
Caption: Table S15. DNA methylation changes of mRNA in the high CPI group across TCGA 33 cancer types, related to Figure 5
Genes (907): ABCC8 ABHD12B ACER3 ACHE ACOT8 ACRV1 ACSM1 ACSM6 ADAM11 ADAM29 ADAMTS16 ADAMTS2 ADAP2 ADGRA1 ADGRF3 ADGRG1 ADNP2 ADORA2A AFDN AGAP5 AGXT2 AK8 AKR1B1 AKR1B10 AKR1C3 ALDH8A1 ALDOA ALDOC ALOX12 ALPP AMER3 AMIGO3 AMPD1 AMTN ANGPTL5 ANK2 ANKFN1 ANKK1 ANKMY1 ANKRD55 ANXA3 AOC3 AP2A2 APCDD1L APOBEC3F APOC2 APOF APOL5 AQP12B AQP2 AQP4 ARFIP2 ARGFX ARHGAP23 ARHGDIG ARHGEF15 ARL9 ASAP1 ASB10 ASCC1 ASCL4 ASPDH ASRGL1 ATOH7 ATP13A4 ATP2B4 ATP6V1G2 ATP8B1 ATP9A AZGP1 BAIAP3 BAK1 BCL10 BIRC7 BPIFB4 BRCA1 BRD3OS BRS3 BTG2 C10orf90 C10orf95 C11orf16 C12orf71 C14orf132 C1QTNF9B C1orf141 C1orf56 C1orf94 C2 C22orf31 C4BPA C7orf33 CA14 CA4 CACNA1H CACNA2D3 CACNG1 CALCA CALML3 CALN1 CAMK4 CAMKV CAPN8 CAPN9 CARD19 CASQ2 CATSPERQ CBY3 CCDC107 CCDC17 CCDC30 CCDC8 CCDC89 CCL20 CCL27 CCL5 CCNJ CCNY CCR3 CCR4 CD160 CD320 CD40 CD47 CD68 CDH16 CDH18 CDH2 CDH26 CDH4 CDHR4 CDK18 CDKN2B CDYL CEL CELA1 CERS4 CFAP100 CFAP126 CFAP263 CFAP58 CFAP61 CFAP74 CGB8 CHD5 CHGA CHRNA4 CHRNB4 CHST13 CHST2 CHST9 CIB3 CIBAR2 CIDEA CIMAP2 CLBA1 CLDN10 CLDN14 CLEC18B CLEC18C CLEC4E CLMP CLN5 CLXN CMSS1 CNFN CNGA4 CNTN2 CNTNAP2 COG2 COL15A1 COL21A1 COL2A1 COL5A1 COLEC10 COLGALT2 COMMD10 COMP COMT COX4I2 CPA2 CPB2 CPEB1 CPLX3 CPN2 CPZ CR1L CRABP1 CRHBP CRHR1 CRTAC1 CRYAA CRYBA1 CSGALNACT1 CST8 CST9L CTNND1 CTRB2 CTRL CTSA CTSL CTSS CTXN3 CUL4B CXCL13 CYP2D6 CYP2D7 CYP3A43 CYP4F22 CYP8B1 DAND5 DCHS1 DCTN1 DDI2 DEPP1 DGKA DGKG DGKZ DHRS4L2 DHRS7C DIPK1B DIRAS1 DKK3 DKK4 DMRT1 DMTN DNAAF3 DNAAF4 DNAJA4 DNALI1 DNTT DOC2B DOP1B DPP4 DPYSL4 DQX1 DRD2 DSCAML1 DTHD1 DTX1 DYNLL2 DYRK2 EBF1 ECE2 EFCC1 EFS ELF1 ELFN2 ELOVL3 EMILIN3 ENTPD1 EPB42 EPM2A ERICH6B EVC EVC2 EVI5 EXD2 EXOC3L2 EYA1 F2RL2 F8 FABP2 FADS2 FAIM2 FAM107B FAM177B FAM209B FAM20C FAM78A FANCI FAXDC2 FBLL1 FBLN2 FBXO27 FBXO47 FER1L5 FGF4 FGFBP3 FGFR4 FGL1 FIGNL1 FKBP6 FNDC11 FNDC7 FOLR3 FOXE3 FOXP2 FSCN3 FURIN G6PC2 GAL3ST3 GALNT1 GARIN1A GARIN1B GARIN4 GASK1A GAST GATA1 GCG GCM1 GCNT2 GCSAM GDAP1L1 GDF11 GDF6 GDNF GFI1 GFRA4 GHRH GHRHR GIGYF1 GIPC3 GJA4 GJB5 GJC2 GJD3 GKN1 GLDC GLIPR2 GLIS1 GNAT1 GNG2 GOLGA6D GOLGA6L6 GP1BB GP5 GPHA2 GPR148 GPR149 GPR151 GPR15LG GPR18 GPR25 GPR35 GPR45 GPR55 GPR78 GPR85 GPR88 GPX2 GPX3 GRAP GRAPL GRB10 GRB14 GRIK3 GRIK4 GRINA GRM2 GRM6 GRPR GSG1L GSTM2 GTF3C5 GUCA1A GYG2 GYPA GYPE GYS2 GZF1 H2AC19 H3C12 HAS1 HCLS1 HEATR9 HEPACAM2 HEPHL1 HEYL HIC2 HIF3A HIVEP3 HMGCLL1 HNMT HOGA1 HOXC10 HP HPDL HRG HS3ST4 HS3ST5 HSD17B3 HSPA1A HSPB2 HSPB9 HYLS1 ICAM3 IFNL3 IFT74 IGDCC4 IGF1 IGFALS IGSF22 IGSF9B IHO1 IL16 IL17A IL19 IL26 IL36G INHBC INPP1 INSL5 IQSEC3 IRGC IRX5 ISG20 ITGA11 ITGA2B ITIH5 JAKMIP1 KALRN KAT2A KATNAL2 KBTBD8 KCNA7 KCNB1 KCNC2 KCNE1 KCNH2 KCNJ1 KCNJ14 KCNN3 KCNN4 KCP KERA KHDC1L KIAA1210 KIAA1671 KIAA1755 KIF21B KIF26A KLF1 KLF11 KLF17 KLHL32 KLHL9 KLRG2 KRT13 KRT15 KRT20 KRT24 KRT27 KRT6B KRT6C KRTAP1-1 KRTAP1-5 KRTAP10-12 KRTAP3-1 KRTAP4-5 KRTAP4-8 KRTCAP3 KXD1 L3MBTL1 LAMA1 LAMA4 LAMB4 LANCL2 LARP4B LAYN LDB3 LGALS7B LGR6 LMOD3 LMX1B LPAR1 LPIN2 LRP2BP LRP8 LRRC46 LRRC74A LRRC75A LSMEM2 LTF LTK LY6G5B LY6G6D LYG1 LYPD5 MAFA MAGED2 MAP1A MAP2 MAP3K13 MAP3K7CL MAP6 MAPK15 MASP1 MAST3 MAT1A MCHR1 MEFV MEGF6 MELK MEOX1 MEP1A METRN METTL21C MGAT5 MGLL MGMT MGST2 MINPP1 MIP MIXL1 MLH3 MLLT3 MMP17 MMP20 MMP21 MN1 MORF4L1 MR1 MRGPRD MRPL48 MS4A5 MSMB MT1B MT4 MTAP MUC21 MXRA5 MYBPHL MYF6 MYOD1 NAALADL1 NAE1 NAGLU NAGS NANOS3 NAV3 NCR3 NEB NEU2 NGB NGEF NGF NGFR NHERF2 NHSL1 NID1 NKX1-2 NLRC3 NLRC4 NLRP1 NLRX1 NMNAT3 NODAL NOTCH2 NOVA1 NOVA2 NPEPL1 NPHS1 NPW NR2E3 NSG1 NT5E NTSR1 NTSR2 NUTM2D NXF3 NXPE4 NXPH1 OAT OBSCN OIT3 ONECUT3 OPLAH OPN1LW OPN4 OPN5 OR10G3 OR2A5 OR2S2 OR51I2 OR52B6 OR52H1 OR5AU1 OR8S1 OR9Q1 OSCAR P2RX6 PADI3 PADI6 PAK5 PALM PALM2AKAP2 PAQR7 PARP10 PATL2 PCDHB4 PDE1B PDPR PEPD PER1 PGAP4 PHACTR1 PHACTR3 PHEX PI4KA PIGB PILRA PITX3 PKD1L2 PKD1L3 PLA1A PLA2G12B PLAC1 PLCE1 PLEKHB1 PLEKHG7 PLEKHM3 PLTP PMF1 PNLIPRP3 PNMA1 PNOC PNPLA3 POC1B POLR3H POMC PON1 POU3F1 PPP1R16A PPP1R1B PPP1R3A PREX1 PREX2 PRG4 PRKAG3 PRKCB PRLR PRM2 PROK2 PRPF4 PRPH2 PRR5L PRSS50 PTCHD4 PTGDR PTGDR2 PTPN20 PTPRN2 PTPRO PXMP4 R3HCC1 RAB11FIP4 RAB3D RAB42 RAMP3 RANBP3L RAPGEF2 RAPSN RASGRP2 RASL10A RAX2 RC3H2 RDH16 REG4 REM1 REN REP15 RETN RFLNA RFTN2 RHBDF2 RHD RIMBP3 RIMBP3C RIMS1 RIOK1 RIPK1 RIPK3 RLN3 RNASE4 RND3 RNF5 RNLS ROPN1B RPH3A RPS6KA1 RRN3 RSPO4 RTCB RTP3 RXFP4 RYR1 SACK1C SAG SCEL SCGB2B2 SCML4 SCN3B SCN4A SEC14L5 SELE SELENOP SELP SEMA3G SENP8 SERP2 SERPINB8 SERPINE3 SERTM1 SFRP1 SFRP5 SH2D4B SH3GLB2 SHCBP1L SHISA7 SHISAL2A SHISAL2B SLC10A6 SLC13A4 SLC13A5 SLC14A1 SLC17A7 SLC17A8 SLC18A2 SLC22A1 SLC24A4 SLC25A34 SLC26A4 SLC26A8 SLC26A9 SLC2A12 SLC2A2 SLC2A9 SLC30A10 SLC36A2 SLC47A1 SLC4A1 SLC4A9 SLC51B SLC6A1 SLC6A11 SLC6A16 SLC6A2 SLC9A3 SLCO5A1 SMC5 SMO SMOC1 SMPD3 SMPDL3A SMTNL1 SNX32 SOST SP100 SP140 SPATA31H1 SPDYC SPEM1 SPEM2 SPINK7 SPMIP5 SPNS3 SPP1 SRARP SRGAP3 SRL SRSF12 SSUH2 ST8SIA2 STAB2 STAC2 STAR STAT4 STATH STK33 STMN3 SULT1A2 SUMO3 SURF4 SVEP1 SYNDIG1 SYNE3 SYT13 SYT15 SYT2 SYT3 SYT5 SYT9 TAAR5 TAAR9 TACC1 TAT TBC1D26 TBX21 TCEAL5 TCF23 TCN1 TDRD10 TEKT2 TEKT5 TERB2 TESPA1 TEX15 TEX29 TEX38 TEX44 TEX55 TFPI TGM1 TGM3 TGM4 TGM7 THBS2 THEM5 TKT TLR5 TLR9 TLX1 TLX2 TM6SF1 TMCO2 TMED8 TMEM121 TMEM121B TMEM151B TMEM156 TMEM220 TMEM255A TMEM43 TMEM81 TMEM89 TMIGD1 TNFAIP6 TNFRSF8 TNFSF13 TNNT2 TOX2 TP63 TPH2 TPSAB1 TPSD1 TPSG1 TREML2 TRHR TRIM43B TRIM62 TRIM63 TRIM67 TRIM74 TRIML1 TRPC6 TSSK2 TTBK1 TTC24 TTC9B TUSC3 TXLNB TYW2 UBE2E3 UBXN6 UCP3 UGT1A10 UGT1A8 UGT2A1 UGT2B15 UGT3A2 UNC13A UNC45B UQCRHL UROC1 USH1C USHBP1 USP2 UTS2 VANGL2 VARS2 VENTX VGF VIL1 VPS13A VPS13D VRTN VSTM2B VWC2 WDR97 WFDC5 WFIKKN2 WNT16 WNT7A WNT9B XPNPEP2 XYLB YBEY ZACN ZAR1 ZBTB8A ZDHHC19 ZFAT ZFP3 ZFR ZFYVE19 ZG16 ZNF114 ZNF254 ZNF267 ZNF28 ZNF354C ZNF426 ZNF501 ZNF518B ZNF836 ZNF875

Column: mmc16.xlsx-CESC-Var2
Caption: Table S15. DNA methylation changes of mRNA in the high CPI group across TCGA 33 cancer types, related to Figure 5
Genes (2270): A2M A4GNT AADAC AADACL2 AASS ABCA4 ABCA9 ABCB11 ABCC2 ABCC8 ABCC9 ABCG8 ABI3 ABRA ACAN ACHE ACR ACSBG1 ACSM1 ACSM4 ACSM6 ACSS3 ACTBL2 ACTC1 ACTL6B ACTL7B ACTN2 ACTRT2 ADAD2 ADAM2 ADAM21 ADAM23 ADAM30 ADAMDEC1 ADAMTS17 ADAMTS19 ADAMTSL1 ADAMTSL2 ADARB2 ADCY2 ADGRA2 ADGRB3 ADGRD1 ADGRE1 ADGRF1 ADGRG1 ADGRL4 ADH1B ADIPOQ ADORA1 ADORA2A ADRB3 AFF3 AFP AGBL1 AGR3 AGTR1 AGXT2 AHSG AIF1 AIM2 AIRE AKAP14 AKAP6 AKNAD1 AKR1D1 ALDOB ALDOC ALG1L2 ALX3 AMBN AMER2 AMMECR1 AMTN ANGPTL5 ANK2 ANK3 ANKFN1 ANKRD30A ANKRD34C ANKRD44 ANKRD55 ANKRD7 ANKS1B ANKUB1 ANO2 ANO4 ANP32D ANXA13 ANXA3 AP3B2 APBA2 APCS APOBEC3A APOBEC3H APOC2 APOD APOF AQP2 AQP6 ARFGAP3 ARFIP2 ARHGAP15 ARHGAP22 ARHGAP25 ARHGAP9 ARHGEF4 ARHGEF6 ARL11 ARL5C ARMCX1 ARMCX2 ARMS2 ARPP21 ARSH ART4 ARX ASAH2 ASB10 ASB15 ASB2 ASB5 ASGR2 ASIC2 ASIC5 ASPA ASPG ASTN2 ASZ1 ATP1B4 ATP2B3 ATP4B ATP6V0D2 ATP8A2 ATP8B1 ATRNL1 AVP AWAT1 AWAT2 B3GALT1 B3GALT5 BATF2 BCAN BCAT1 BCKDK BCL11B BDH2 BDKRB1 BEGAIN BEND2 BEND4 BEND6 BEND7 BEX1 BEX2 BEX3 BEX4 BEX5 BHMT BIRC7 BMP1 BMP10 BMP15 BMP6 BPI BPIFA1 BPIFA2 BPIFA3 BPIFB3 BPIFB4 BPIFB6 BRCA1 BRDT BRF2 BRINP3 BSX BTBD19 BTG4 BTNL3 BTNL9 C10orf53 C11orf87 C16orf78 C16orf89 C16orf90 C17orf58 C1QA C1QB C1QL3 C1QL4 C1QTNF4 C1QTNF5 C1QTNF7 C1QTNF9B C1orf122 C1orf226 C1orf87 C22orf42 C2orf72 C3AR1 C4B C5AR2 C5orf58 C7orf33 C8A C8orf48 CA1 CA14 CA3 CA4 CABS1 CACNA1A CACNA1B CACNA1C CACNA2D3 CACNB2 CACNG2 CACNG3 CACNG5 CACNG8 CADM2 CADM3 CALB1 CALCA CALCB CALHM1 CALHM6 CAMK2A CAMK2B CAMK4 CAMKV CAPN14 CAPN6 CAPS CAPSL CAPZA3 CARD8 CATSPERB CAV1 CAV3 CBLL2 CCDC116 CCDC172 CCDC175 CCDC181 CCDC184 CCDC197 CCDC70 CCDC73 CCDC81 CCDC85A CCDC89 CCDC9B CCER1 CCKAR CCL11 CCL13 CCL14 CCL18 CCL22 CCL23 CCL24 CCL25 CCL26 CCL3 CCL4 CCL4L1 CCL5 CCL7 CCL8 CCND2 CCR4 CCR5 CCR6 CCR7 CCR9 CD160 CD164L2 CD1A CD1B CD1C CD22 CD244 CD247 CD27 CD28 CD300E CD300LD CD33 CD34 CD3G CD4 CD40LG CD5 CD5L CD6 CD79B CD80 CD84 CD86 CD8B CD93 CDC14C CDH10 CDH12 CDH17 CDH18 CDH22 CDH6 CDH7 CDH9 CDHR1 CDK14 CDK15 CDK6 CDRT15 CDSN CDX1 CDX4 CDYL CEACAM18 CEACAM21 CEACAM7 CEACAM8 CELA1 CELF3 CEP85L CER1 CERS2 CES5A CETN1 CETP CFAP161 CFAP61 CFC1B CGAS CHAT CHD5 CHIT1 CHRM5 CHRNA6 CHRNA7 CHST15 CHST2 CILP CIMIP4 CLC CLCN1 CLDN14 CLDN18 CLDN6 CLDN9 CLEC11A CLEC12B CLEC14A CLEC17A CLEC1B CLEC2A CLEC3A CLEC4A CLEC4D CLIC5 CLMP CLNK CLPSL1 CLRN1 CLSTN2 CLUL1 CLVS1 CLXN CMKLR1 CMTM5 CNDP1 CNFN CNGA3 CNPY1 CNTN1 CNTN5 CNTN6 CNTNAP2 COG2 COL22A1 COL23A1 COL28A1 COL2A1 COL5A1 COL5A2 COL6A2 COL6A5 COL6A6 COL8A1 COL9A1 COLQ COMMD10 CORO2B COX19 COX4I2 CPA6 CPD CPEB1 CPM CPN1 CPN2 CPNE4 CPNE6 CPO CPXM2 CRABP1 CRB1 CRH CRHBP CRHR1 CRIP3 CRIPTO3 CRISP1 CRISP2 CRLF3 CRP CRYAA CRYBA4 CRYBB3 CRYBG2 CRYBG3 CRYGA CRYGD CSAG1 CSF1 CSF2RB CSF3R CSH1 CSHL1 CSMD1 CSMD3 CSNK1A1L CSNK2A3 CSRP3 CST1 CST7 CST8 CST9 CST9L CT45A1 CT45A6 CTAGE1 CTCFL CTLA4 CTNNA2 CTNNA3 CTNND2 CTRC CTSG CUZD1 CXCL10 CXCL13 CXCL14 CXCR5 CXorf65 CYB561 CYP11B1 CYP19A1 CYP2A13 CYP2A7 CYP2B6 CYP2C9 CYP3A4 CYP3A43 CYP3A7 CYP4A11 CYP4F22 CYTL1 DAB1 DACH2 DBH DBX2 DCAF8L1 DCANP1 DCBLD1 DCD DCHS1 DCLK3 DCST1 DCX DDC DDIT4L DDX4 DDX53 DEFA1B DEFA5 DEFA6 DEFB104A DEFB123 DEFB127 DEFB128 DEFB129 DEFB131A DEFB136 DENND1C DGAT2L6 DGKB DGKK DHX58 DIABLO DIPK2B DIRAS1 DIRAS3 DKK3 DLC1 DLG2 DLGAP2 DLX1 DLX5 DMD DMP1 DMRT2 DMRTB1 DNAH1 DNAH17 DNAI2 DNAJB8 DNAJC5G DNAJC6 DNER DNTT DOK2 DPF1 DPF3 DPP10 DPP4 DPPA2 DPPA3 DPPA4 DPPA5 DPYS DPYSL3 DPYSL4 DPYSL5 DRC1 DRICH1 DSC1 DSC3 DSTYK DTNA DUS1L DUSP9 DYNAP DYNLT4 DYNLT5 DYSF EBF1 ECI2 ECSCR EDARADD EDN3 EDNRB EFCAB10 EFCAB12 EFHB EFHC2 EGFL6 EGFLAM EGR4 EIF5AL1 ELAVL4 ELFN1 ELMOD1 EMCN EML2 EN1 ENPP2 ENTHD1 ENTPD1 EPB42 EPCIP EPDR1 EPHA7 EPHB1 EPM2AIP1 EPPIN EPS8L2 EQTN ERAS ERC2 ERICH6B ERMN ERN2 ERP27 ESPNL ESRRB ESRRG ETS1 ETV3L EVC EVC2 EVX1 EVX2 EXOC6 EZHIP F11 FABP1 FABP7 FADS6 FAM124B FAM133A FAM135B FAM170A FAM209A FAM209B FAM216B FAM221A FAM47A FAM47B FAM47C FAM78B FAM81B FAM90A10 FAM9A FAM9B FANCG FANK1 FAR2 FAT2 FAT3 FAT4 FATE1 FBN3 FBXL7 FBXO40 FBXO41 FCAMR FCER1A FCER2 FCGR1A FCGR2A FCGR3A FCMR FCN1 FCN2 FCRL1 FCRL3 FCRL4 FCRL6 FERD3L FETUB FEV FEZF2 FFAR1 FFAR3 FGB FGD5 FGF1 FGF10 FGF12 FGF13 FGF19 FGF6 FGF8 FGFR2 FGFR3 FHL5 FIGLA FIMP1 FLRT2 FLT1 FLT3 FMN2 FMO2 FMO3 FMR1NB FN1 FOLR1 FOLR3 FOXN1 FOXP3 FRG2 FRG2B FRG2C FRMD1 FRMD4A FRMPD2 FRMPD4 FRRS1L FRZB FSD1 FSTL5 FUT6 FUT9 FYN GAB4 GABRA1 GABRA3 GABRA5 GABRB1 GABRB3 GABRD GABRG1 GABRG2 GABRQ GADL1 GAGE10 GAGE2D GAL3ST3 GALNTL5 GAPDHS GAPT GARIN1B GATA1 GC GCG GCM1 GCM2 GCNT7 GCSAML GDAP1 GDF2 GFRA1 GFRA4 GGTLC1 GH1 GHRH GHRHR GHSR GIMAP1 GIMAP5 GIMAP7 GIMAP8 GIT1 GJA10 GJA5 GJA8 GJB1 GJC3 GJD2 GK2 GK3 GKN1 GKN2 GLDN GLI2 GLIPR1L1 GLIS2 GLP1R GLRA1 GLRA2 GLRA3 GLT6D1 GLUD2 GLYAT GML GNAS GNAT3 GNG11 GNG12 GNG2 GNRHR GOLGA6L6 GPC6 GPM6B GPR119 GPR139 GPR148 GPR149 GPR31 GPR35 GPR45 GPR52 GPR61 GPR85 GPR88 GPX5 GRAP2 GREM2 GRIA2 GRIA3 GRID1 GRIK4 GRIN2B GRIN2C GRIP1 GRIP2 GRK7 GRM1 GRM3 GRM4 GRM5 GRM7 GRP GSPT2 GSTM2 GSX1 GTF2A1L GTF3C6 GTSF1 GUCA1B GUCY1A1 GUCY2D GYPA GYPB GYPE GZMA GZMK H1-7 H1-8 H2AC1 H2BW1 H3-4 H3-5 H3C12 HAND1 HAPLN1 HAS1 HAVCR1 HAVCR2 HBD HBG1 HBG2 HCK HCN1 HCN4 HDX HECW1 HENMT1 HEPACAM HEPHL1 HEPN1 HGF HHATL HHIP HHLA2 HIPK4 HK1 HLA-DPB1 HLF HLTF HMGCLL1 HMGN5 HMHB1 HORMAD1 HOXA1 HOXA11 HOXA3 HOXB1 HOXD1 HOXD11 HOXD12 HOXD13 HOXD3 HOXD4 HOXD9 HPCA HPGD HPSE2 HRG HRH3 HS3ST4 HS3ST5 HS6ST2 HSD11B1 HSD3B2 HSFX2 HSPA1A HSPA6 HSPB3 HTR1A HTR1D HTR1E HTR2A HTR3A HTR3B HTR3C HTR5A HYCC1 ICOS IDO2 IFI16 IFI44 IFITM3 IFNA7 IFNG IFNL3 IFTAP IGFL1 IGFL2 IGFL3 IGFN1 IGLL1 IGSF1 IGSF10 IL10 IL11 IL12RB1 IL12RB2 IL13RA2 IL17A IL17F IL19 IL1A IL1B IL1R2 IL1RAPL1 IL21 IL22 IL25 IL26 IL2RA IL2RB IL3 IL33R IL36A IL36B IL37 IL38 IL5 IL7 IL9 INSC INSL3 INSM1 INSYN1 INSYN2B IP6K3 IPCEF1 IQCF1 IQCF2 IQCF3 IQCF5 IQCF6 IQCJ IQCN IRAG2 IRGC ISYNA1 ITGA4 ITGAM ITGB2 ITGBL1 ITIH1 ITIH3 ITIH6 ITK ITLN2 ITM2A JAKMIP2 JAKMIP3 JAM2 JAM3 JCHAIN JPH2 JPT1 KANK1 KBTBD12 KCNA10 KCNA2 KCNA5 KCNA6 KCNAB1 KCNB2 KCNC2 KCNE1 KCNE2 KCNG2 KCNG4 KCNH1 KCNH4 KCNH7 KCNJ3 KCNJ6 KCNJ8 KCNK10 KCNK12 KCNK13 KCNK16 KCNK17 KCNK18 KCNK2 KCNK4 KCNMB1 KCNMB2 KCNN3 KCNT1 KCNT2 KCNV1 KCTD1 KCTD8 KEL KERA KHDC3L KHDRBS2 KIAA1210 KIAA1549L KIF26A KIF2B KIF5C KIR2DL1 KIR2DL4 KIR2DS4 KIR3DL1 KIRREL3 KISS1 KLHL1 KLHL14 KLHL4 KLHL40 KLHL6 KLK11 KLK13 KLK3 KLK5 KLK9 KLRC1 KLRD1 KLRG1 KNCN KRT1 KRT12 KRT16 KRT2 KRT20 KRT222 KRT26 KRT27 KRT28 KRT3 KRT31 KRT33A KRT35 KRT37 KRT38 KRT6A KRT71 KRT72 KRT73 KRT74 KRT76 KRT77 KRT79 KRT82 KRT83 KRT85 KRT86 KRT9 KRTAP1-5 KRTAP10-3 KRTAP11-1 KRTAP13-1 KRTAP13-2 KRTAP13-4 KRTAP15-1 KRTAP17-1 KRTAP19-4 KRTAP19-5 KRTAP20-4 KRTAP21-1 KRTAP25-1 KRTAP4-4 KRTAP4-5 KRTAP5-11 KRTAP5-8 KRTAP5-9 KRTAP6-3 KRTAP7-1 KRTAP8-1 KRTAP9-2 KRTAP9-3 KRTCAP2 KXD1 KY L1CAM LACRT LALBA LAMA2 LAMP5 LBP LCE1A LCE1B LCE1D LCE1F LCE2B LCE3A LCE4A LCE5A LCE6A LCK LCN1 LCP2 LDLRAD4 LEFTY2 LGALS9 LGALS9C LGI1 LHCGR LHFPL3 LHFPL4 LHFPL7 LHX1 LHX8 LILRA2 LILRA3 LILRA4 LILRA6 LILRB1 LILRB2 LILRB3 LIN28A LIN28B LIN7A LIPJ LIPN LMO2 LMOD2 LOXHD1 LPA LPL LPO LPP LRCH2 LRFN5 LRIT1 LRIT2 LRMDA LRRC18 LRRC2 LRRC25 LRRC30 LRRC3B LRRC4C LRRC55 LRRIQ4 LRRK1 LRTM2 LSAMP LTA LTB LUZP1 LUZP2 LUZP4 LY86 LY9 LYLDT1 LYPD4 LYVE1 LYZL2 LZTS1 MAEL MAGEA1 MAGEA10 MAGEA12 MAGEA8 MAGEB1 MAGEB10 MAGEB2 MAGEB4 MAGED1 MAGEE2 MAGEH1 MAGEL2 MAL MAP2 MAP3K19 MAP6D1 MAPK10 MARCO MAS1L MASP1 MAST4 MATK MB MBD3L1 MBL2 MBP MCTP2 MED31 MEF2C MEIS3 MFAP5 MFRP MGAM MGAT4C MICU3 MIP MITF MLH1 MLIP MMD2 MMP12 MMP14 MMP16 MMP17 MMP20 MMP21 MMP26 MMP27 MMP3 MMP7 MMP9 MMRN1 MNDA MOG MOS MPDU1 MPEG1 MPO MPP7 MPPED1 MPZ MRAS MRGPRE MRGPRF MRGPRX1 MRGPRX2 MRGPRX4 MROH7 MRPS33 MS4A1 MS4A10 MS4A13 MS4A3 MS4A5 MS4A6A MSANTD4 MSC MSR1 MSTN MSX1 MT1A MT3 MTCL1 MTCL3 MTUS2 MUC7 MUSK MYBPC1 MYBPH MYCT1 MYF5 MYF6 MYH13 MYH2 MYH3 MYH6 MYH7 MYH7B MYH8 MYL1 MYL11 MYL2 MYL7 MYLK4 MYO16 MYOG MYOM2 MYOZ2 MYOZ3 MYPN MYT1L NAA11 NAALAD2 NACA2 NALF1 NAP1L2 NAPRT NAPSA NAT8 NCAN NCKAP1L NCR2 NDC1 NDRG4 NEGR1 NEU4 NEUROD6 NEUROG1 NEUROG2 NFAM1 NFYB NHLH2 NIBAN3 NIPAL4 NKAIN1 NKAIN2 NKX2-2 NKX2-3 NKX2-5 NKX2-8 NKX6-1 NKX6-3 NLGN4X NLRC4 NLRP10 NLRP13 NLRP3 NLRP5 NLRP9 NMBR NME8 NMS NMUR1 NOBOX NODAL NOS1 NOS2 NOTCH2 NOVA1 NOVA2 NOX4 NPAS4 NPC1L1 NPFFR2 NPHS2 NPPB NPPC NPR3 NPS NPTX1 NPY2R NPY5R NR1H4 NR1I3 NR5A1 NRN1 NRSN1 NRXN1 NRXN2 NRXN3 NTM NTMT1 NTMT2 NTNG2 NTRK2 NTS NUAK1 NUDT10 NUDT11 NUTM2A NUTM2D NXF3 NXNL1 NXPE4 NXPH1 NYAP2 OBI1 OC90 OCA2 OCM OCM2 OCSTAMP ODF1 OGDHL OLAH OLFM3 OLFM4 OLFML1 OLIG2 OLIG3 OLR1 OMP OPCML OPN1LW OPN3 OPTC OR10A3 OR10A7 OR10AD1 OR10C1 OR10G2 OR10G3 OR10G9 OR10H2 OR10H3 OR10H5 OR10J1 OR10J5 OR10K2 OR10P1 OR10V1 OR11A1 OR11H12 OR11H4 OR11L1 OR12D2 OR13C3 OR13D1 OR14C36 OR1A1 OR1B1 OR1D2 OR1F1 OR1K1 OR1M1 OR2A12 OR2A14 OR2AG1 OR2AG2 OR2B11 OR2C1 OR2F1 OR2H1 OR2H2 OR2M4 OR2T11 OR2T29 OR2T33 OR2T34 OR2T5 OR2T6 OR2V2 OR2Y1 OR2Z1 OR3A2 OR3A3 OR4A15 OR4B1 OR4F15 OR4F5 OR4F6 OR4K1 OR4N5 OR51A2 OR51A7 OR51B4 OR51B5 OR51B6 OR51D1 OR51E1 OR51F2 OR51G1 OR51I1 OR51L1 OR51Q1 OR51S1 OR52B2 OR52B4 OR52E2 OR52I1 OR52I2 OR52K1 OR52M1 OR52N1 OR52R1 OR52W1 OR56A5 OR5A2 OR5AN1 OR5AU1 OR5B21 OR5D16 OR5H14 OR5K3 OR5K4 OR5M8 OR5P2 OR5V1 OR6A2 OR6B2 OR6C1 OR6C2 OR6C4 OR6C68 OR6C74 OR6K2 OR6K3 OR6S1 OR6T1 OR6V1 OR6X1 OR7A17 OR7A5 OR8B12 OR8B2 OR8B4 OR8B8 OR9A2 OR9A4 OR9I1 OR9Q1 OR9Q2 OTOF OTOR OTOS OTP OTUD6A OTUD7A OTX2 OVCH1 OXTR P2RX1 P2RY12 P2RY4 PABPC3 PABPC4L PACSIN1 PAGE2 PAGE2B PAGE3 PAH PAK3 PAK5 PALM3 PALMD PANX3 PAPSS2 PASD1 PATE1 PATE3 PAX1 PAX3 PAX4 PAX5 PBDC1 PCARE PCBP3 PCDH10 PCDH11Y PCDH12 PCDH15 PCDH17 PCDH18 PCDH19 PCDHB13 PCDHB15 PCOLCE PCP4 PCP4L1 PCSK1 PCSK2 PCYT1B PDCL2 PDE11A PDE1B PDE4B PDE6B PDE6C PDE6H PDGFD PDGFRA PDHA2 PDX1 PDYN PDZK1IP1 PDZRN4 PECAM1 PEG3 PEX5L PGA3 PGA5 PGAP4 PGBD5 PGBDF PGK2 PGLYRP3 PGR PHACTR1 PHACTR3 PHAX PHYHIP PID1 PIGK PIK3CG PIK3R5 PIK3R6 PITX2 PKD1L2 PKNOX2 PLA1A PLA2G2A PLA2G2C PLA2G2D PLA2G2F PLA2G4C PLAC1 PLAC9 PLB1 PLCL1 PLCXD3 PLCZ1 PLD4 PLD5 PLEK2 PLEKHA6 PLEKHB1 PLGLB2 PLIN1 PLIN4 PLP1 PLPPR1 PLPPR4 PLPPR5 PLVAP PNLIP PNLIPRP3 PNMA3 PNPLA2 PNPLA5 POGK POLR1C POMC POSTN POTEC POTED POU2AF2 POU4F3 POU6F2 PPEF1 PPEF2 PPFIA4 PPFIBP2 PPP1R14A PPP1R17 PPP1R1C PPP1R2B PPP1R2C PPP2R2B PPP3R2 PPP4R3C PPY PRAMEF11 PRAMEF2 PRAMEF4 PRB2 PRB4 PRDM11 PRDM13 PRDM8 PRF1 PRG2 PRG4 PRKAG3 PROC PROK1 PROK2 PROKR1 PROP1 PROX1 PRPH2 PRR23B PRR23C PRR30 PRR5 PRR5L PRRT1 PRRX1 PRSS1 PRSS3 PRSS35 PRSS38 PRSS48 PRSS50 PRSS54 PRTFDC1 PSD2 PSG1 PSG11 PSG2 PSG3 PSG4 PSG5 PSG6 PSG8 PSG9 PSKH2 PSMA8 PSMF1 PTCHD3 PTCRA PTF1A PTGDR PTGER3 PTGFR PTGIS PTH PTH1R PTH2 PTHLH PTN PTP4A3 PTPRC PTPRR PTX4 PVALB PYHIN1 R3HDML RAB11FIP4 RAB12 RAB3C RAB6C RAD21L1 RAD51AP2 RAD52 RADIL RAG1 RALYL RAP1GAP2 RARS2 RASAL3 RASGRP3 RBFOX1 RBFOX3 RBM11 RBMXL2 RBP2 RBP3 RCAN2 RCSD1 RD3 RDH13 RDH5 REC114 REDIC1 REN RERGL RESP18 RFLNB RFPL2 RFPL3 RFPL4A RFPL4B RFX8 RGMA RGPD8 RGS13 RGS6 RGS8 RHAG RHCE RHEX RHO RHOH RHOJ RIMBP2 RIMS1 RIMS2 RIT2 RMDN2 RNASE10 RNASE11 RNASE13 RNASE2 RNASE9 RNASEL RNF17 RNF175 RNF182 RNF183 RNF20 RNF217 ROBO1 ROBO4 ROR2 RORB RP1 RPGRIP1 RPRM RPS2 RPS3 RSPO1 RSPO3 RTP1 RTP2 RTP5 RUNX1T1 RXFP1 RXFP2 RXFP3 RXRG RYR1 S100B S100Z S1PR1 SAMD3 SAMD5 SASH3 SATB2 SATL1 SAXO1 SAXO4 SBNO2 SCAND3 SCARA5 SCG3 SCGB1D1 SCGB2B2 SCGB3A2 SCN11A SCN3A SCN4A SCN7A SCP2D1 SCTR SCUBE3 SDK2 SEC13 SECTM1 SEL1L2 SEMA3E SEMA6D SEMG1 SEMG2 SENP8 SEPTIN4 SERPINA4 SERPINA7 SERPINB12 SERPINB13 SERPINB2 SERPINB7 SERPINE3 SERTM1 SETD6 SEZ6L SFRP1 SFTPA1 SGIP1 SGK1 SH2D1B SH2D3C SH2D4A SH2D7 SH3BP2 SH3GL3 SH3RF3 SHISA6 SHISAL2B SIAH3 SIGLEC1 SIGLEC10 SIGLEC12 SIGLEC14 SIGLEC15 SIGLEC16 SIGLEC6 SIGLEC7 SIGLEC9 SIRPB1 SIRPB2 SIRPD SIT1 SIX6 SLA2 SLAMF1 SLAMF8 SLC12A3 SLC12A5 SLC13A2 SLC13A4 SLC15A5 SLC16A1 SLC17A2 SLC17A3 SLC17A6 SLC17A8 SLC18A2 SLC18A3 SLC19A3 SLC1A2 SLC1A7 SLC22A13 SLC22A14 SLC22A17 SLC22A25 SLC22A6 SLC22A8 SLC24A1 SLC24A2 SLC24A5 SLC25A52 SLC26A3 SLC27A6 SLC2A3 SLC2A9 SLC34A1 SLC35F3 SLC35F4 SLC36A2 SLC36A3 SLC38A3 SLC39A12 SLC39A3 SLC44A4 SLC46A3 SLC4A10 SLC52A3 SLC5A12 SLC5A4 SLC5A7 SLC5A9 SLC6A1 SLC6A18 SLC6A5 SLC6A7 SLC7A13 SLC7A14 SLC7A3 SLC8A3 SLC9A9 SLCO6A1 SLFN12L SLFN13 SLITRK1 SLITRK2 SLITRK5 SMCO3 SMIM21 SMOC2 SMPX SMR3A SMR3B SMTNL2 SMYD1 SNAI2 SNAPC4 SNTG1 SOAT2 SOFU1 SOHLH1 SOHLH2 SOX14 SOX6 SP140 SP7 SPACA3 SPACA7 SPATA16 SPATA22 SPATA3 SPATA31F1 SPATA31H1 SPATS1 SPDYE4 SPEM1 SPINK14 SPINK9 SPINT3 SPMAP2 SPMIP5 SPOCK1 SPON1 SPP1 SPP2 SPRR2E SRGN SRRM3 SST SSUH2 SSX5 SSX7 ST6GALNAC3 ST6GALNAC5 ST8SIA1 ST8SIA3 ST8SIA4 STAB2 STARD8 STC1 STH STK32A STMN2 STMN4 STRA8 STXBP5L SUN3 SUPT20HL2 SUSD5 SV2B SV2C SYCP1 SYCP2 SYNDIG1 SYNPO2 SYNPR SYT1 SYT14 SYT3 SYT6 TAAR2 TAAR5 TAAR6 TAAR9 TAC1 TAC3 TACR3 TAFA4 TAL1 TANC2 TAPBPL TARM1 TAS2R16 TAS2R38 TAS2R40 TAS2R60 TAT TBATA TBC1D21 TBC1D26 TBC1D3 TBC1D3C TBC1D3H TBCD TBPL2 TBX1 TBX10 TBX19 TBX22 TBX5 TCEAL2 TCEAL5 TCEAL6 TCEAL7 TCEAL8 TCEAL9 TCF21 TCHH TCHHL1 TCL1A TCL1B TCP10L TENT5D TERB2 TESPA1 TEX101 TEX11 TEX15 TEX35 TEX36 TEX44 TF TFAP2B TFAP2D TFEC TFF2 TG TGIF2LX TGIF2LY TGM3 TGM6 TGM7 THOC6 THPO THY1 TIAM2 TIFAB TIGIT TLR7 TLR9 TM4SF18 TM4SF20 TM4SF5 TMC3 TMCC3 TMCO5A TMEFF2 TMEM100 TMEM108 TMEM130 TMEM132B TMEM132C TMEM150B TMEM174 TMEM178A TMEM196 TMEM200B TMEM202 TMEM213 TMEM255A TMEM26 TMEM43 TMEM74 TMIGD2 TMPRSS5 TMSB15B TNFAIP6 TNFRSF10C TNFSF4 TNFSF8 TNFSF9 TNIP3 TNN TNNI1 TNP1 TNP2 TNR TNS3 TOPAZ1 TOX2 TP53TG3B TP63 TPH1 TPH2 TPM3 TPM4 TPO TPRX1 TRAF3IP3 TRAF5 TRAM1L1 TREM1 TREM2 TREML1 TREML2 TREML4 TREX1 TRHR TRIM10 TRIM43 TRIM43B TRIM55 TRIM60 TRIM61 TRIM63 TRIM64B TRIM69 TRIM73 TRIM75 TRIM9 TRIP6 TRPA1 TRPC3 TRPC5 TRPC7 TRPM1 TRPM2 TRPM8 TRPV2 TSPAN18 TSPEAR TSSK1B TTC9B TTLL8 TTN TTR TTYH1 TUB TUBB8 TUBGCP3 TULP1 TULP2 TWIST1 TXK TXNDC2 TYR UBD UBE2QL1 UBE2U UBL4B UBQLN3 UBQLNL UBXN11 UCN2 UCN3 UGT1A10 UGT1A5 UGT1A9 UGT3A1 UGT3A2 UMODL1 USH2A USP17L2 USP50 UTS2 VCAM1 VCAN VGF VGLL3 VIL1 VNN1 VNN2 VRTN VSIG1 VSNL1 VSTM2A VSX2 VWDE WASF3 WASHC2C WDFY4 WDR17 WFDC1 WFDC10B WFDC12 WFDC13 WFDC5 WFDC9 WIPF3 WNT3 WNT5A WNT5B WRN XAGE3 XAGE5 XIRP1 XKR4 YIPF7 ZBTB34 ZBTB38 ZBTB7C ZC3H12B ZC3H7A ZC4H2 ZCCHC13 ZCCHC7 ZCWPW2 ZDBF2 ZDHHC15 ZDHHC22 ZEB1 ZFHX4 ZFP92 ZIC1 ZIC4 ZIC5 ZIM3 ZMAT4 ZNF107 ZNF114 ZNF134 ZNF177 ZNF185 ZNF19 ZNF215 ZNF233 ZNF236 ZNF256 ZNF257 ZNF268 ZNF283 ZNF304 ZNF331 ZNF365 ZNF366 ZNF385D ZNF391 ZNF419 ZNF461 ZNF469 ZNF470 ZNF471 ZNF486 ZNF492 ZNF518B ZNF525 ZNF530 ZNF536 ZNF541 ZNF549 ZNF582 ZNF595 ZNF660 ZNF671 ZNF683 ZNF705G ZNF716 ZNF737 ZNF772 ZNF773 ZNF776 ZNF804A ZNF804B ZNF813 ZNF814 ZNF829 ZNF831 ZNF845 ZNF878 ZNF880 ZNF90 ZNF93 ZNRF4 ZP2 ZP4 ZPBP ZSCAN18 ZSWIM2
